Source: Rummagene, which extracts columns of genes from supplementary tables. Genes are given as human symbols even where the study used another organism, and not in the table's order.

Genes (5): IFI44L, CXCL10, IL18, CCL4, CXCL11
Column: JIR2021-5599408.nxml--Genes
Caption: IFI44L were detected by qPCR using an LC480 instrument (primer details are listed in **Table 1**)  Primers for qPCRIFI44LReverseIFI44L shRNAScramble (Scr)CCL4CXCL10CXCL11IL18β-Actin

Paper: PMC8550841
